Gene lists read by software from the paper's tables and supplementary files (Rummagene). Names were converted to human gene symbols, whatever the organism studied; row order is not kept.

Genes (5): CDKAL1, CYP2C9, IRS1, SLCO1B1, TCF7L2
Column: pone.0351903.s001.docx-0-Gene; pone.0351903.s004.docx-0-Gene

Genes (6): CDKAL1, CYP2C9, FGG, IRS1, SLCO1B1, TCF7L2
Column: pone.0351903.s002.docx-0-Gene

Paper: PMC13739094
